Source: Rummagene, which extracts columns of genes from supplementary tables. Genes are given as human symbols even where the study used another organism, and not in the table's order.

Genes (27): AGBL4, C6orf15, CAB39L, CFAP100, CGA, COX6C, CPB1, CXCL6, EXOSC8, GJB6, GTSF1L, H4C2, HACD1, HES2, IRX5, KATNBL1, KCNK4, KIR2DL3, LHX1, LLGL1, LPIN2, MMP23B, MTF1, TCEAL1, TMEM145, TRNT1, UGT2A1
Column: pgen.1006279.s009.xlsx-Sheet1-Unnamed_10

Genes (37): ANKRD52, APLP2, ARID1A, CDK5RAP2, CFAP54, CIMAP1D, CNNM4, CYB5R5, DOC2B, ETFDH, FSCN3, GDF7, GFOD1, GNAT1, KCNV2, LRRTM3, NUTM2D, ODF2L, OR10V1, PAPPA2, PDZRN4, PHTF1, PIK3C2B, PROP1, PTS, RCAN3, SDR9C7, SLC32A1, SMCR8, SOX6, TDP1, TOP3A, TSC22D1, UNC80, ZBTB46, ZIC2, ZNF662
Column: pgen.1006279.s009.xlsx-Sheet1-Unnamed_11

Genes (64): AGBL4, ANKRD52, APLP2, ARID1A, C6orf15, CAB39L, CDK5RAP2, CFAP100, CFAP54, CGA, CIMAP1D, CNNM4, COX6C, CPB1, CXCL6, CYB5R5, DOC2B, ETFDH, EXOSC8, FSCN3, GDF7, GFOD1, GJB6, GNAT1, GTSF1L, H4C2, HACD1, HES2, IRX5, KATNBL1, KCNK4, KCNV2, KIR2DL3, LHX1, LLGL1, LPIN2, LRRTM3, MMP23B, MTF1, NUTM2D, ODF2L, OR10V1, PAPPA2, PDZRN4, PHTF1, PIK3C2B, PROP1, PTS, RCAN3, SDR9C7, SLC32A1, SMCR8, SOX6, TCEAL1, TDP1, TMEM145, TOP3A, TRNT1, TSC22D1, UGT2A1, UNC80, ZBTB46, ZIC2, ZNF662
Column: pgen.1006279.s009.xlsx-Sheet1-Unnamed_12

Genes (9): HBG2, IFNA4, MYH14, OR52I2, OR56A4, OR8K3, PPEF1, PRSS3, SPATA31A3
Column: pgen.1006279.s009.xlsx-Sheet1-Unnamed_13

Genes (39): AMER2, B4GALT4, CDH1, CRIPT, CTNNAL1, DMRTA2, DOT1L, E2F6, EIF4H, EML1, FAM181A, FAM204A, FBLN7, FKRP, GLA, GNPDA2, GPR52, GUCA2B, H3C7, KCTD8, LCE1F, MB, MTFMT, N4BP3, NRXN2, OR13C3, PCDHA1, PDZD11, RNF126, RRP7A, SERPINA4, SLC6A5, TAF1D, TAF7, TTC13, UPRT, USP29, VWA1, XPC
Column: pgen.1006279.s009.xlsx-Sheet1-Unnamed_14

Genes (48): AMER2, B4GALT4, CDH1, CRIPT, CTNNAL1, DMRTA2, DOT1L, E2F6, EIF4H, EML1, FAM181A, FAM204A, FBLN7, FKRP, GLA, GNPDA2, GPR52, GUCA2B, H3C7, HBG2, IFNA4, KCTD8, LCE1F, MB, MTFMT, MYH14, N4BP3, NRXN2, OR13C3, OR52I2, OR56A4, OR8K3, PCDHA1, PDZD11, PPEF1, PRSS3, RNF126, RRP7A, SERPINA4, SLC6A5, SPATA31A3, TAF1D, TAF7, TTC13, UPRT, USP29, VWA1, XPC
Column: pgen.1006279.s009.xlsx-Sheet1-Unnamed_15

Genes (14): AP1S3, C20orf203, DSCAML1, FBLL1, FFAR1, FSD1L, KRTAP10-4, MTHFS, PELI2, RBM11, RBM3, RIIAD1, RPGR, SLC75A1
Column: pgen.1006279.s009.xlsx-Sheet1-Unnamed_16

Genes (30): ACP6, ADH6, AFDN, BCL3, CCDC73, CDK5, DAGLB, FLRT1, FOXN3, GHR, KRT33B, LCN2, LRCH1, MYLK3, NKAIN2, PDCD4, PHLDB2, PRKG1, PSMG4, RPS14, SCRN1, SNX9, SPATA3, SUSD4, TMEM181, TP53RK, UQCRQ, ZFP57, ZNF439, ZNF839
Column: pgen.1006279.s009.xlsx-Sheet1-Unnamed_17

Genes (44): ACP6, ADH6, AFDN, AP1S3, BCL3, C20orf203, CCDC73, CDK5, DAGLB, DSCAML1, FBLL1, FFAR1, FLRT1, FOXN3, FSD1L, GHR, KRT33B, KRTAP10-4, LCN2, LRCH1, MTHFS, MYLK3, NKAIN2, PDCD4, PELI2, PHLDB2, PRKG1, PSMG4, RBM11, RBM3, RIIAD1, RPGR, RPS14, SCRN1, SLC75A1, SNX9, SPATA3, SUSD4, TMEM181, TP53RK, UQCRQ, ZFP57, ZNF439, ZNF839
Column: pgen.1006279.s009.xlsx-Sheet1-Unnamed_18

Genes (27): ABAT, CPLX3, CYP2D6, DEGS2, FBXO38, KLHDC3, LAPTM4B, LGR4, LMAN1L, LMO4, MAPK8, MEGF10, MEIS3, NIP7, OTP, PAIP2B, PKHD1L1, PNMA2, QRICH1, SKIC2, SLC15A2, SNRPA1, SSRP1, TAS2R13, TMEM217, TRERF1, UBE3B
Column: pgen.1006279.s009.xlsx-Sheet1-Unnamed_19

Genes (66): ABLIM1, AP5S1, BAGE, BBS10, CACNB3, CAMK2N2, CCDC167, CD109, CDC50A, CHPT1, COPE, COQ3, CRTC3, CRY1, DDN, DDTL, DDX56, DNAJC30, DUSP28, EPC2, EPN3, FCHSD2, FECH, FGG, G6PD, GPR27, H1-4, H1-5, HHLA1, HIVEP2, HMG20A, HOXB13, JADE2, KRT4, L3MBTL3, LRFN3, MAGEA4, MAP3K1, MBP, MIF, MORN3, MYBPC1, MYO3A, NEURL2, NUTF2, PGLS, PHEX, PSMC5, REX1BD, RIC8B, RNF34, RNF38, SCAND1, SIN3B, SMU1, TALDO1, TBC1D9, TCF12, THAP10, TOPORS, WWP2, XKR4, ZCCHC7, ZDHHC21, ZFP69, ZSCAN31
Column: pgen.1006279.s009.xlsx-Sheet1-Unnamed_20

Genes (93): ABAT, ABLIM1, AP5S1, BAGE, BBS10, CACNB3, CAMK2N2, CCDC167, CD109, CDC50A, CHPT1, COPE, COQ3, CPLX3, CRTC3, CRY1, CYP2D6, DDN, DDTL, DDX56, DEGS2, DNAJC30, DUSP28, EPC2, EPN3, FBXO38, FCHSD2, FECH, FGG, G6PD, GPR27, H1-4, H1-5, HHLA1, HIVEP2, HMG20A, HOXB13, JADE2, KLHDC3, KRT4, L3MBTL3, LAPTM4B, LGR4, LMAN1L, LMO4, LRFN3, MAGEA4, MAP3K1, MAPK8, MBP, MEGF10, MEIS3, MIF, MORN3, MYBPC1, MYO3A, NEURL2, NIP7, NUTF2, OTP, PAIP2B, PGLS, PHEX, PKHD1L1, PNMA2, PSMC5, QRICH1, REX1BD, RIC8B, RNF34, RNF38, SCAND1, SIN3B, SKIC2, SLC15A2, SMU1, SNRPA1, SSRP1, TALDO1, TAS2R13, TBC1D9, TCF12, THAP10, TMEM217, TOPORS, TRERF1, UBE3B, WWP2, XKR4, ZCCHC7, ZDHHC21, ZFP69, ZSCAN31
Column: pgen.1006279.s009.xlsx-Sheet1-Unnamed_21

Genes (5): EPHA6, GLMN, GOT1L1, NELL1, PRSS41
Column: pgen.1006279.s009.xlsx-Sheet1-Unnamed_22

Genes (74): ACBD7, ACTG1, ADISSP, AKR1B15, APIP, ARL14EP, ARPC4, ATG4D, ATP13A1, ATPAF1, ATXN1L, CD37, CIART, COX11, CREB3L3, DDX39A, DEFA5, DEPP1, DUSP23, EFCAB7, ENTREP3, EPHX4, F2R, FDX2, G6PC2, GDAP1, HKDC1, IL4R, KAT2A, KIF20A, LALBA, LRIT1, LRRC23, LTBP2, MAP4K4, MAST1, METTL5, MMD, MRPS23, MRPS33, MT1G, MYOZ3, NDUFB2, OR2G2, OR51B5, OR5AU1, OR5B3, OR6B1, PAM16, PATE1, PCDHB15, PRAME, PRR5L, PTH2, RIMS1, RNF208, RPL26L1, SCAMP3, SIGLECL1, SLC13A4, SLC22A9, SLC4A4, SNAPC1, SPA17, ST6GALNAC5, STRA6, STX18, TBX3, TIMM17A, TRAM1L1, TRIM61, UQCC6, VLDLR, ZNF608
Column: pgen.1006279.s009.xlsx-Sheet1-Unnamed_23

Genes (79): ACBD7, ACTG1, ADISSP, AKR1B15, APIP, ARL14EP, ARPC4, ATG4D, ATP13A1, ATPAF1, ATXN1L, CD37, CIART, COX11, CREB3L3, DDX39A, DEFA5, DEPP1, DUSP23, EFCAB7, ENTREP3, EPHA6, EPHX4, F2R, FDX2, G6PC2, GDAP1, GLMN, GOT1L1, HKDC1, IL4R, KAT2A, KIF20A, LALBA, LRIT1, LRRC23, LTBP2, MAP4K4, MAST1, METTL5, MMD, MRPS23, MRPS33, MT1G, MYOZ3, NDUFB2, NELL1, OR2G2, OR51B5, OR5AU1, OR5B3, OR6B1, PAM16, PATE1, PCDHB15, PRAME, PRR5L, PRSS41, PTH2, RIMS1, RNF208, RPL26L1, SCAMP3, SIGLECL1, SLC13A4, SLC22A9, SLC4A4, SNAPC1, SPA17, ST6GALNAC5, STRA6, STX18, TBX3, TIMM17A, TRAM1L1, TRIM61, UQCC6, VLDLR, ZNF608
Column: pgen.1006279.s009.xlsx-Sheet1-Unnamed_24

Genes (477): A2ML1, ABCA7, ABCG2, ABHD8, ABTB2, ADAMTS1, ADAMTS15, ADAMTS7, ADAMTSL5, ADGRL2, ADGRL3, ADM2, AJM1, AKR1B1, ALDH3B2, ALOX5AP, AMOT, ANKRD22, ANO4, AP1S3, APBB1, APLP1, AQP3, ARFGEF3, ARHGEF40, ARRDC2, ART4, ASAP3, ASPHD2, ATF3, ATG9B, ATP8A1, B3GALT4, B4GALNT1, B4GALNT3, BARX2, BCAM, BCL11B, BDKRB2, BIRC3, BMP1, BMP2, BMP4, BRSK1, BSPRY, BST2, BTBD19, BTG1, BTG2, C12orf75, C1QTNF1, C1QTNF2, C1QTNF6, C1R, C1S, C2CD4C, C3orf18, C4BPB, C5AR2, CACNA2D3, CACNG7, CADPS2, CALHM2, CAMK2B, CAMK2N1, CAPN5, CCBE1, CCDC102A, CCDC24, CCDC69, CCDC80, CCN2, CCNA1, CD14, CD86, CDH10, CEACAM5, CEMIP2, CERCAM, CFAP300, CFB, CFI, CHN2, CLCA2, CLDN4, CLIC3, CMTM3, CNTNAP1, CNTNAP3, CNTNAP3B, COL12A1, COL16A1, COL4A1, COL4A2, COL4A3, COL4A4, COL5A3, CPE, CRIP1, CRIP2, CRNN, CTPS1, CYP4F3, CYP4X1, DAB2, DDAH2, DDX60L, DENND2B, DHRS9, DIO2, DIPK1A, DIRAS1, DISP1, DLC1, DMTN, DNAH11, DNAJB4, DNMBP, DPYSL3, DRAM1, DTX3, DUOX1, DUOXA1, DUSP10, ECE1, EDA, EFEMP2, EFNA1, EGR1, EHBP1, EIF4E3, ELOVL5, ENPP1, EOMES, EPB41L4B, EPCAM, EPGN, EPOR, ERVMER34-1, EYA2, FADS1, FADS2, FAM114A1, FAP, FBLIM1, FBN1, FBXO2, FGF2, FILIP1L, FLNC, FLT3LG, FN1, FNDC4, FZD10, GALNT10, GAS6, GBP6, GCNT3, GFPT2, GGT7, GLDC, GLI2, GLRX, GLS2, GPC4, GPR153, GPR27, GPR68, GPRC5B, GPX3, GSDMD, HECW2, HEG1, HES1, HES2, HOMER2, HOOK1, HOXA3, HR, HSF2BP, ICA1, IFI44, IFIT2, IFIT3, IKBKE, IL32, IQCK, IRF1, IRF2BPL, ISG15, ISM1, ITGA10, ITGB6, ITM2C, JHY, JPH2, KANK4, KCNK15, KCNS3, KCTD4, KDELR3, KHDRBS3, KIF3C, KLK11, KLK5, KLK6, KLK7, KLK8, KLK9, KLRC2, KLRC3, KRT18, KRT222, KRT34, KRT8, LAD1, LAMA4, LAMB2, LARP6, LIMD2, LMNTD2, LOXL1, LPAR3, LPAR5, LPL, LRAT, LRRC56, LRRC75B, LRRC8A, LRRC8B, LTB, LURAP1L, LXN, LYAR, LYPD6, LZTS3, MAB21L4, MACC1, MAGEE1, MALL, MAP4K2, MAPK10, MAPK8IP1, MAPT, MARCHF4, MAT1A, MATN3, MBOAT7, MEGF6, MEIS3, MGAM, MGP, MICAL1, MLLT11, MMP2, MMP25, MPP2, MPP7, MRAS, MRTFA, MSRB3, MTHFD2L, MUC1, MUC21, MYADM, MYO7B, MYOM3, NALF2, NAV1, NCCRP1, NEDD9, NEURL1, NFASC, NFATC1, NFE2L3, NFKBIA, NFKBIE, NLGN2, NLGN4X, NLRP1, NMNAT2, NOG, NPTXR, NRCAM, NREP, NRIP3, NSG1, NUAK1, NUDT6, NWD1, NXN, ODAPH, OLR1, OPTN, ORAI2, OSBP2, OVOL1, P3H3, PACS1, PALMD, PAPPA, PAPSS2, PARD6G, PARP10, PDE4A, PDLIM1, PDPN, PDZK1, PDZK1IP1, PGCKA1, PHYHIP, PIK3C2B, PIK3CD, PKN1, PLA2G4A, PLA2G4F, PLAAT3, PLEKHO2, PLLP, PLOD2, PMEPA1, POF1B, PORCN, PPARG, PPM1M, PPP1R9A, PPP2R2C, PRKCH, PRR15, PRUNE2, PSG4, PSMB9, PTGS1, PTHLH, PYGB, PYGL, PYROXD2, RAB27B, RAB38, RAB6B, RAPGEFL1, RASA3, RASL11B, RBKS, RELB, RGS11, RGS16, RGS17, RHBDF1, RHBDL2, RIPOR1, RNF207, RTN1, RTN4RL1, RUSC2, RYR1, S100A14, S100P, SAMD9L, SCCPDH, SCGB1A1, SDC2, SEMA3A, SEMA6C, SERPINA5, SERPINB13, SERPINB2, SERPINB3, SFRP1, SGK1, SH3RF2, SHFL, SLC12A7, SLC1A3, SLC20A1, SLC25A35, SLC2A3, SLC2A6, SLC35F3, SLC44A1, SLC44A2, SLC4A3, SLC6A14, SLC8A1, SLCO2A1, SLITRK6, SMARCA1, SMARCD3, SMOC1, SNAI2, SNCA, SNPH, SOX6, SOX7, SPACA6, SPARC, SPINK6, SPINK7, SPRR1A, SPRR3, SPRR4, SPRY1, SRPX, SSTR1, ST14, ST3GAL6, ST6GALNAC1, ST7, STARD10, STAT5A, STEAP1, STEAP2, STOM, STXBP1, SUSD3, SYDE1, SYNGR3, SYNPO, SYTL4, TAP1, TAPBP, TAPBPL, TARS3, TBC1D30, TCF4, TCP11L1, TGM2, TGM4, TGM5, THBD, TIMP2, TIPE3, TMC5, TMEM125, TMEM164, TMEM44, TMEM45A, TMPRSS13, TMPRSS4, TNF, TNFAIP2, TNFAIP3, TNFAIP8, TNFRSF11B, TNFRSF14, TNFSF12, TNFSF14, TNIP1, TNXB, TPST1, TPST2, TRABD2A, TRABD2B, TRANK1, TTC39B, TTC9, TUFT1, TWIST1, TXK, UBA7, UBASH3B, UCHL1, UNC13D, USP18, VASN, VILL, VIM, VSNL1, VWA1, WNT10A, WNT3, WT1, ZCCHC24, ZDHHC1, ZG16B, ZNF750, ZSWIM4
Column: pgen.1006279.s012.xlsx-Overlap_DEGs_vs_Ctrl-Unnamed_2
Caption: a considerably smaller signature (134 genes), which could be indicative of loss-of-function (Fig 3D, **S5 Table**)  Differentially Expressed Genes and Top Associated GO-Terms in MCF10A GATA3-wt, GATA3-ext and GATA3-trunc Cells.(XLSX)  Click here for additional data file

Genes (547): AADAT, AARD, ABCA6, ABCB9, ABCC4, ACKR1, ACKR3, ACOT11, ACP6, ACSF2, ACTB, ACTG1, ADAM8, ADAMTSL3, ADAMTSL4, ADGRE2, ADGRG1, ADGRL1, ADIRF, ADRA1B, ADTRP, AFAP1L1, AFAP1L2, AGPAT4, AHNAK2, AHRR, AIFM2, ALDH1L2, ALDH7A1, ANGEL1, ANGPT1, ANGPTL4, ANKRD29, ANKS6, ANTXR2, ANXA8L1, APCDD1, APOBEC3B, ARHGEF2, ARID3B, ARID5B, ARPC1B, ARSI, ASIC1, ASS1, ATF1, ATOSB, ATP2B4, ATP2C2, ATP6V0A1, ATP6V0A4, AUH, B3GNT2, B3GNT3, BAIAP2L1, BASP1, BCAN, BCAR1, BCL2L1, BCL6, BCO2, BDH1, BDKRB1, BEST2, BICC1, BMAL2, BRSK2, C1orf74, C3orf52, C5orf46, CACFD1, CALML5, CAP1, CBLB, CCND1, CD55, CD68, CD70, CD9, CD99L2, CDA, CDC42BPG, CDC50B, CDCP1, CDK14, CDKL1, CDKN1A, CDON, CDSN, CEBPA, CES4A, CHAC1, CHDH, CHPF, CHST11, CHST12, CHST7, CLSTN1, CLU, CMKLR2, CMTM7, COL1A1, COL7A1, COL8A1, COQ8A, CPNE2, CRABP2, CREG1, CRYBG2, CRYZ, CSF2, CSF3, CSRNP1, CSRP1, CTDSPL, CTNNBIP1, CTSC, CTSF, CTSH, CTSV, CUL4B, CYB5R1, CYP26B1, CYP27C1, CYP4B1, DAAM1, DAPK1, DAPK2, DAPK3, DCN, DDN, DGKA, DHRS13, DHRS2, DHX40, DKK1, DLX2, DNAJB5, DNASE1L1, DNMT3A, DOCK10, DOK7, DPYD, DSCAM, DSEL, DUSP14, DUSP7, DVL1, DZIP1, ECM1, EFNB3, EGR3, EHD1, EHF, ELOVL1, EMP3, ENOX1, EPB41L1, EPB41L4A, EPHA2, EPHA4, EPHB6, EPHX2, EPOP, ETNK2, FAM110C, FAM124A, FAM171A1, FAM25A, FAM43A, FAXC, FBLN5, FBXO32, FGFR3, FHL1, FHOD1, FOXC2, FOXF2, FOXL1, FOXO1, FRMD3, FRMD4A, FST, FTH1, FUT1, FZD2, FZD7, GALNT12, GALNT15, GALNT6, GAS2L2, GATA6, GBP3, GCNT4, GDI1, GGT5, GHR, GJA5, GJB2, GJB5, GLCCI1, GLIPR1, GLUL, GNG11, GNG4, GPC1, GPSM3, GRAMD2A, GRK5, GSDMC, GSN, GXYLT2, H2BC5, HAP1, HBEGF, HLX, HMGB2, HMGB3, HOGA1, HOMER3, HOXA5, HOXC11, HPCAL1, HPDL, HSH2D, HSPA12A, HSPA6, HSPB8, ICOSLG, IDH1, IDS, IER2, IER3, IER5, IFFO1, IL1A, IL1R1, IL33R, IL4R, IL7R, INSIG1, IRF6, IRF7, IRX2, IRX3, IRX5, IRX6, ISG20, ITGA3, ITGB2, JDP2, JUN, KANSL1L, KCNJ15, KCNK2, KCP, KCTD11, KDR, KIAA0513, KLF12, KLHL30, KLHL4, KRT6A, KRT6C, LAMA3, LAMC2, LAT2, LEF1, LETM2, LGR6, LIF, LIMA1, LIMCH1, LIPH, LMNA, LPIN1, LRP1, LRRC20, LSR, MAFB, MAP3K5, MAP3K7CL, MAP7D1, MAPK13, MAPK4, MARCO, MB21D2, MCAM, MCCC1, MCF2L2, MDFI, MEX3A, MFNG, MITF, MME, MMP14, MMRN2, MNS1, MPZL2, MST1R, MTARC2, MTMR11, MTUS1, MUC20, MVB12B, MVP, MXD1, MXI1, MXRA8, MYBL1, MYEOV, NAV3, NCEH1, NECTIN1, NEGR1, NET1, NEURL2, NEXN, NFATC2, NFE2, NFIB, NLN, NMT2, NNMT, NOX5, NOXA1, NR2F1, NRG1, NUAK2, OCIAD2, ODC1, OSBPL6, OTUB2, OVGP1, P2RY2, P4HA2, PADI1, PAIP2B, PAK3, PALM, PANK1, PAPLN, PAQR8, PAX8, PCCA, PCDH9, PCDHB14, PCED1B, PCOLCE2, PCSK5, PDCD4, PDGFA, PDGFD, PDGFRL, PDK4, PDLIM2, PDLIM7, PEG10, PEX3, PFKFB4, PGF, PHLDA1, PHLDA2, PID1, PIM1, PITPNC1, PKIA, PLA2R1, PLEK2, PLEKHA6, PLEKHG5, PLEKHN1, PLIN3, PLOD1, PLP2, PLPP3, PLTP, PLXDC2, PMP22, PNPLA3, PODXL, PPM1L, PREP, PRICKLE1, PRKAG2, PRR16, PRTG, PTK6, PTPN1, PTPN4, PTPRB, PTPRF, PTPRJ, PTPRS, PTX3, QSOX1, RAB3IL1, RAC2, RAET1L, RAVER2, RCN1, REEP1, REPS2, RFLNB, RFX2, RGCC, RGMA, RGS12, RHOBTB3, RHOC, RHOU, RIMS3, RNFT1, ROR1, RORC, ROS1, RUNDC3A, S100A9, S1PR1, SACK1A, SAMSN1, SBK1, SCARA3, SDC1, SDCBP2, SEMA7A, SERPINA1, SERPINE2, SESN3, SFN, SGCE, SGPP2, SH2D2A, SH3KBP1, SH3TC1, SH3TC2, SHB, SHISA9, SIAE, SIRPB2, SIX2, SLC12A4, SLC16A9, SLC25A27, SLC26A2, SLC2A1, SLC2A5, SLC2A9, SLC37A1, SLC37A2, SLC43A2, SLC7A2, SLC7A8, SMAD6, SMIM3, SMTN, SNCAIP, SOCS3, SOX12, SOX15, SPHK1, SPINT1, SPOCK1, SPRY4, SPTBN5, SQOR, SRGN, ST3GAL5, ST6GALNAC2, ST6GALNAC5, STAMBPL1, STARD13, STEAP3, SULF2, SUSD2, SVEP1, SVIP, SYN3, SYNGR2, SYT7, TACC1, TACSTD2, TAF13, TAS1R3, TCEAL1, TCEAL3, TCEAL4, TCF7L1, TENM3, TFPI, TGFA, TGFB2, TGM1, THNSL1, TINAGL1, TLCD1, TLE2, TMCC3, TMEM156, TMEM184A, TMTC1, TNFRSF12A, TNFRSF25, TNNT1, TOR4A, TP53I3, TRAF3IP3, TRAPPC14, TRIB1, TRIB2, TRIM22, TRIM6, TRPS1, TSC22D3, TSPAN1, TSPAN5, TTLL11, TUB, TUBA4A, TUBAL3, TUBB6, TXNIP, UBL3, UCN2, USP25, VASH2, VAT1L, VCAN, VEGFA, VPS37B, VWA5A, WIPF1, WNK4, WNT5B, WWOX, XDH, XK, ZBTB16, ZDHHC11, ZEB2, ZFP57, ZNF254, ZNF362, ZNF695, ZNF711, ZNF737, ZNRF1
Column: pgen.1006279.s012.xlsx-Overlap_DEGs_vs_Ctrl-Unnamed_3

Genes (15): ANKRD6, ARTN, CD24, CHST2, CMBL, CTNNAL1, DYSF, ELFN2, HLA-B, HS6ST3, HSPB1, LZTFL1, MAP1B, PDE4B, PTGER4
Column: pgen.1006279.s012.xlsx-Overlap_DEGs_vs_Ctrl-Unnamed_4

Genes (179): ABCC2, ABCC3, ABTB3, ADAMTS6, ADARB2, ADGRB2, ADGRG2, ADORA1, AGRN, AIF1L, AKR1C1, AKR1C2, AKR1C3, ALOXE3, AMIGO2, ANKRD1, APOL3, AREG, ARG2, ARHGAP22, ARHGDIB, ARID3A, ATOH8, ATP6V1B1, ATP8B2, AZGP1, BEAN1, BHLHE40, BMP6, C11orf91, CABLES1, CALB1, CATSPER1, CAVIN2, CCDC71L, CCN1, CD59, CEACAM1, CEACAM6, CEMIP, CFH, CIART, CLIC5, CMTM8, CNKSR3, COL17A1, COL2A1, CORO6, CRISPLD2, CSTA, CUEDC1, CYRIA, DAGLA, DAW1, DDAH1, DDIT4, DEPTOR, DMBT1, DNAJB2, EFEMP1, EVI2B, EYA1, FBXO17, FGFR2, FOXA1, FOXQ1, FPR1, FSTL1, FUCA1, FUT3, FYN, GALNT14, GAS1, GCLC, GLIS2, GPM6B, GPR143, GPSM1, GSTM4, HABP4, HMOX1, HPGD, HSD17B2, HSD3B1, HTR1D, ICAM1, ID2, IFI16, IGFBP4, IL17RE, IL20RA, IL31RA, INKA2, INSC, IRAK2, KLK10, KLK14, KLRG2, KRT4, KRT78, KRT80, LAMB3, LHFPL6, MGLL, MMP19, MTARC1, MYB, MYH14, NFKB2, NIPAL4, NOL4L, NOTCH3, OAS1, PCK2, PDE3B, PEAR1, PGBD5, PHLDB1, PIK3C2G, PKIB, PLAC8, PLEKHG4, PLXNB3, PNLIPRP3, PPFIBP2, PRKD1, PROM2, PRR15L, PRR5L, PRR9, PRSS3, PSORS1C1, PTPRO, PXDC1, PXYLP1, RECK, RERG, RGS4, RHOF, RPGR, S100A7, SBSN, SDC4, SERPINE1, SGSH, SHROOM2, SIPA1L2, SLC16A14, SLC1A4, SLC26A11, SLIT3, SLITRK5, SPRR1B, SPRY2, SRGAP3, STAC, STRA6, SULF1, SULT1E1, SUSD4, TACC2, TFCP2L1, TFPI2, TGFB1, TMEM170B, TMEM63A, TMEM63C, TNS1, TP53I11, TYMP, UBE2L6, VPS9D1, VSTM2L, VWA7, WFDC2, WNT5A, WNT7B, YPEL2, ZNF358
Column: pgen.1006279.s012.xlsx-Overlap_DEGs_vs_Ctrl-Unnamed_5

Genes (14): ACSS1, CSF1R, EVPLL, FRY, IFI44L, IFNLR1, L1CAM, LMCD1, LRATD1, MYL9, P2RX4, TAGLN, TPM1, ZNF365
Column: pgen.1006279.s012.xlsx-Overlap_DEGs_vs_Ctrl-Unnamed_6

Genes (64): ADAM19, ADGRF4, APOBEC3G, ARHGAP25, CA8, CCNJL, CDH3, CFAP20DC, CHRNB1, CITED2, CLCF1, CNTNAP2, CORO1A, CPNE4, CPVL, CYBRD1, CYP39A1, DAPP1, EFR3B, EPN3, FGF5, GABRE, GOLGA7B, GSDMA, HTRA1, IFFO2, IL1B, IL23A, IVL, KIAA1549L, KPNA7, LOX, LPXN, MMP9, MN1, NFIL3, NTSR1, OASL, PANX2, PLAU, PLCH2, POU2F3, PRRT4, PRSS22, PTAFR, RNASE7, ROBO4, SCN9A, SELPLG, SERPINB1, SERPING1, SLAMF7, SPOCD1, SPRED3, SPRR2D, TMEM40, TMPRSS11E, TMT1A, TPMT, TRPV3, TUBB3, WNT7A, WNT9A, ZBED2
Column: pgen.1006279.s012.xlsx-Overlap_DEGs_vs_Ctrl-Unnamed_7

Genes (38): CADM3, CD274, COL13A1, CORO2B, DUSP8, EVA1A, FADS3, FEZ1, GATA3, GPC6, HAS3, HOXC13, IRS1, KCNB1, KLF4, KRT6B, LCP1, LOXL2, MELTF, MYH15, MYPN, N4BP3, OXTR, PDGFB, POSTN, PPP2R5B, PRSS23, RAB25, RARRES1, RGS2, SCNN1B, SCNN1G, SHISA4, SOCS1, TMC6, TMEM255B, TUBA1A, ZNF704
Column: pgen.1006279.s012.xlsx-Overlap_DEGs_vs_Ctrl-Unnamed_8

Paper: PMC5010247 (part 2 of 2)
